Gene lists read by software from the paper's tables and supplementary files (Rummagene). Names were converted to human gene symbols, whatever the organism studied; row order is not kept.

Genes (9): CHL1, SCRIB, MAPK8IP3, PEX11B, BRSK1, VPS45, SACS, GRM5, OGDHL
Column: 1755-8794-8-S1-S7-S5.xlsx-12_subjects-Synapse_GrantFull_exonic_mapping
Caption: more likely to contribute to ASD risk within the VUS variant [see Additional file **5**]  Additional file 5Prioritized ASD subjects carrying rare inherited losses Subject IDs, CNV coordinates, CNV clinical annotation, CNV gene mapping and gene annotations for the 12 prioritized ASD subjects carrying rare inherited losses potentially contributing to ASD risk  Click here for file

Genes (8): MAPK8IP3, RPRD2, GRM5, PCDH9, PLEC, MARF1, MADD, BRSK1
Column: 1755-8794-8-S1-S7-S5.xlsx-12_subjects-FMR1_Targets_Darnell_exonic_mapping

Genes (6): SCRIB, ARHGAP22, MIPEP, CRAMP1, PDXDC1, ZNF628
Column: 1755-8794-8-S1-S7-S5.xlsx-12_subjects-FMR1_Targets_Ascano_exonic_mapping

Genes (8): SCRIB, SHARPIN, MAPK8IP3, RAPSN, GRM5, BRSK1, ARC, MYH11
Column: 1755-8794-8-S1-S7-S5.xlsx-12_subjects-NeuroF_small_exonic_mapping

Genes (7): CHTF18, RPL28, CNTN6, MSR1, CYP11B2, SACS, SCRIB
Column: 1755-8794-8-S1-S7-S5.xlsx-12_subjects-hi035_exonic_mapping

Genes (8): MAPK8IP3, BRSK1, PCDH9, PLEC, NDE1, SCRIB, SACS, GRM5
Column: 1755-8794-8-S1-S7-S5.xlsx-12_subjects-prioritized_gene_s

Paper: PMC4315323
